Paper: PMC10023659 (part 6 of 8)
Source: Rummagene, which extracts columns of genes from supplementary tables. Genes are given as human symbols even where the study used another organism, and not in the table's order.

Column: 41398_2023_2392_MOESM4_ESM.xlsx-HAL_lo_DGE_Macaque-Unnamed_1
Caption: significant enrichment of terms related to immunological processes, metabolism, and synaptic transmission (Supplementary Fig. **S3**)  Supplementary Table S3
Genes (1033): A2M, A2ML1, ABI3, ACAP2, ACE, ACER2, ACSBG1, ACTA2, ACTN2, ACVRL1, ADAM12, ADAM19, ADAM28, ADAMTS16, ADAMTS6, ADARB2, ADD1, ADGRA3, ADGRF5, ADGRG2, ADORA1, ADORA2B, ADRA1D, ADRA2C, ADSS2, AFF3, AFG2B, AFMID, AGBL3, AGL, AHNAK2, AIG1, AJAP1, ALDH1A1, ALOX12, AMOTL2, ANKRD29, ANKRD34C, ANKRD42, ANKRD55, ANKRD9, ANO2, ANO7, APH1A, API5, APLN, APOC1, APOE, APOL2, ARHGAP10, ARHGAP24, ARHGDIB, ARL10, ARMC1, ARPC5, ARSJ, ASAP2, ASIC4, ATG7, ATP10B, ATP2A3, ATP2B4, ATP5F1D, ATP5F1E, ATP6V1B2, AUNIP, AXL, B2M, B3GALT2, B3GAT2, B3GNT4, B4GALT1, B4GALT2, B4GALT6, BAG4, BAIAP3, BBLN, BCAP29, BDKRB1, BDKRB2, BEGAIN, BHLHE22, BHLHE40, BICDL2, BLOC1S3, BNIP2, BNIP3L, BORCS5, BTBD8, BTK, C1QL2, C1orf198, C5AR1, CACNA2D2, CACNG4, CADM1, CADM4, CADPS2, CALB1, CALB2, CAMK2G, CAMSAP2, CAMTA1, CARMIL1, CARTPT, CASP6, CAVIN3, CCDC15, CCDC154, CCDC170, CCDC39, CCNA2, CCNB1, CCNE2, CCNI, CCR1, CD101, CD22, CD244, CD72, CDC25B, CDC37, CDC42EP2, CDC50A, CDC73, CDH22, CDH3, CDH6, CDK18, CDK2AP1, CDK4, CDKN1B, CDKN3, CDR2L, CENPE, CENPL, CENPN, CENPU, CEP19, CEP43, CERT1, CHDH, CHIC1, CHKA, CHMP6, CHRNB2, CHST11, CHST7, CHST9, CHSY1, CLCA2, CLCN6, CLDND1, CLEC18A, CLEC4A, CLN5, CLSTN2, CLTC, CMTM7, CNOT6L, CNTN5, COA4, COL11A1, COL23A1, COL4A1, COL4A2, COL9A2, COP1, COPS2, COPS6, COPS8, COQ9, CPB2, CPSF3, CRCP, CRH, CRISPLD1, CSNK2A2, CSRNP3, CST3, CTH, CTNNA3, CTU1, CX3CR1, CXCL14, CXCL16, CXCR6, CXXC4, CYB5R2, CYBB, CYP1B1, CYTH4, DACH1, DCBLD2, DCLK3, DCTN4, DDN, DDX21, DENND2C, DGKB, DHDH, DHRS7, DHX33, DIMT1, DIRAS2, DIXDC1, DKK1, DLD, DLGAP3, DLK2, DLX1, DMKN, DNAH3, DNAJC6, DOC2B, DOCK1, DOCK8, DPP6, DPYSL2, DRD1, DRD2, DRD5, DSC2, DSE, DTYMK, DYDC2, DYNLT2, E2F7, ECI2, ECM2, EDNRA, EEF1A1, EIF3F, EIF5A2, ELFN1, ELK4, ELN, ELOVL5, ELOVL6, EMB, EMX2, ENDOG, ENDOV, ENO2, ENPP4, EPHA3, EPHB6, EPS8, EPSTI1, ERAP2, ERGIC1, ERLEC1, ERLIN2, ERMN, ERMP1, ERO1A, ESD, ETNK2, EVA1A, EXOG, EXOSC5, EXPH5, EXT1, EZH1, EZR, FAABTP, FADS2, FAM107B, FAM131B, FAM133A, FAM13C, FAM161A, FAM167A, FAM174B, FAM217A, FAM241B, FAM3B, FAN1, FAT4, FBN2, FBXL17, FCER1G, FEM1A, FERMT3, FEZ2, FEZF2, FGD5, FGR, FILIP1L, FKBP10, FKBP7, FMN1, FMNL3, FNBP4, FOSB, FOXC1, FPR1, FRA10AC1, FREM3, FRK, FRMD4A, FSCN2, FSD1L, FTH1, FUT1, FUT4, FUT9, G3BP2, GAB3, GABRA1, GABRG2, GALNT13, GARIN5A, GBP1, GDA, GDF1, GDPD5, GFER, GFRA1, GFRA2, GGN, GIMAP4, GIMAP5, GIMAP6, GIMAP8, GIPC2, GJA1, GJB6, GLP2R, GLRA3, GLUL, GMEB1, GNAI1, GNAS, GNMT, GOLPH3, GOT2, GPC5, GPHRB, GPI, GPR137B, GPR155, GPR158, GPR37, GPR88, GPRASP2, GPRASP3, GPRIN3, GPSM3, GRAP, GRIK3, GSTM3, GTF3C4, GUK1, GYG1, GYG2, H1-1, H3C1, HACD2, HACD4, HAPLN1, HBB, HDAC2, HDHD2, HEATR3, HECA, HELLS, HHIP, HIF1AN, HIVEP1, HK2, HLA-DMB, HLF, HNRNPAB, HOMER1, HPCAL1, HPGDS, HPN, HS3ST2, HSPA12B, HTR1F, HTR2C, HTRA1, HYAL2, IDH2, IGFBP3, IGIP, IGSF11, IGSF6, IKZF1, IL13RA1, IL18, IL27RA, IL6R, ILDR2, INPP5D, INPP5F, INSIG2, INSM2, IP6K2, IQCE, IQGAP2, IREB2, IRF1, IRS4, ITGA2, ITGA6, ITGAL, ITGB2, ITGB7, ITPKA, ITPRIP, JAKMIP1, KANK4, KBTBD3, KCNA1, KCNA6, KCNC2, KCNC4, KCNE2, KCNG1, KCNJ12, KCNK1, KCNK10, KCNK13, KCNK6, KCNN2, KCTD11, KCTD14, KCTD6, KIAA1328, KIDINS220, KIF27, KIF6, KIF9, KIFC2, KIT, KLF2, KLHL11, KMT2A, KRT17, KRT222, KYAT1, L3MBTL2, LACTB2, LAIR1, LANCL1, LAPTM5, LARP4, LCP1, LCP2, LDLR, LEF1, LEPROTL1, LHX2, LILRA2, LIMD1, LIN28B, LINGO3, LMO1, LNPEP, LNPK, LNX2, LOXL1, LPAR1, LRP12, LRRC3B, LRRC43, LRRC55, LRRCC1, LRRIQ1, LRRTM1, LRRTM2, LSM10, LSR, LST1, LTBR, LTC4S, LTV1, LYPLA1, MAG, MAN1A1, MAN1A2, MAN1C1, MAP1B, MAP2K1, MAP3K8, MAP9, MAPK4, MAPKAP1, MARCHF5, MARCHF6, MARCHF9, MARF1, MAT1A, MBP, MBTPS1, MCHR2, MCM2, MCM4, MCM9, MDC1, MEA1, MED17, MFN2, MFSD6, MGAT4B, MGST2, MICU1, MICU2, MIER3, MIMS2, MINDY2, MISP, MME, MMGT1, MMP15, MMP16, MND1, MNDA, MOBP, MOSMO, MPEG1, MPP1, MPP4, MPZL1, MRC1, MRPS18A, MRPS21, MRPS30, MSR1, MSRA, MSTO1, MT3, MTHFD1, MTMR1, MUSK, MYCT1, MYH9, MYO3A, MYRF, MZT2B, N4BP1, NAB1, NAB2, NAP1L3, NAPA, NCF2, NCKAP1L, NCS1, NDRG2, NDUFA1, NECAB2, NECAP1, NECTIN2, NEFL, NEIL2, NEK10, NFASC, NFATC1, NHERF1, NHLRC1, NIPA1, NKPD1, NKRF, NME4, NOG, NOL4, NOVA1, NPTX1, NPTXR, NQO1, NQO2, NR1I3, NR4A2, NRG1, NRG2, NRIP3, NSF, NSMF, NTN1, NUCKS1, NUDT1, NUFIP1, NUSAP1, NVL, NXPH2, NXPH3, NXPH4, OAS2, OGFRL1, OLFML2B, OLIG1, OPALIN, OPRK1, OPRM1, OPTN, OR2H2, OR6M1, OR6X1, OXR1, P2RY12, P2RY14, P3H4, P4HA3, PAAF1, PACSIN2, PAFAH1B1, PAFAH2, PALD1, PALS1, PAN3, PAPOLG, PAPSS1, PARD3, PARP14, PARP15, PCDH8, PCGF5, PCNP, PCSK5, PDE4A, PDIK1L, PEG3, PELI3, PENK, PEX11A, PEX2, PFN2, PHACTR3, PHF19, PHKA1, PI4K2B, PID1, PIERCE2, PIGH, PIK3CB, PIK3R5, PIP4K2A, PITPNM1, PKD1L1, PKD2, PLB1, PLBD2, PLCXD3, PLEKHA5, PLEKHG4, PLEKHM3, PLEKHO1, PLP1, PLPP4, PNISR, PNLDC1, PNLIPRP3, PNMA1, PNMA3, PNP, POLD2, POLD3, POLR1C, POLR3A, POLR3G, POMC, POMT2, POPDC3, PPIP5K1, PPM1A, PPM1G, PPM1K, PPM1L, PPP1R14C, PPP1R3G, PPP1R9B, PPP2R1B, PPP3CB, PPP4R4, PRADC1, PRCP, PRDM8, PRELP, PREPL, PRICKLE1, PRKCE, PRKG2, PRKX, PRMT2, PRMT3, PROM1, PRPF19, PRR5, PRR5L, PRRT2, PRSS12, PRTFDC1, PSAP, PSD, PSMB8, PSMB9, PSMC5, PSMD12, PSME2, PSPC1, PTAFR, PTCD3, PTDSS2, PTGES2, PTPN3, PTPN6, PTPRC, PTPRF, PURA, PUS7L, PWWP3B, PYGB, QRFPR, RAB11FIP1, RAB3B, RAB40AL, RAMP2, RANBP3L, RASA1, RASAL1, RASAL3, RASEF, RASGEF1A, RBM12, RBM15B, RBM47, RBM5, RBM7, RBMS1, RBPJ, RC3H1, RCAN1, RCAN2, RCC1L, RELL1, RHBDF1, RICTOR, RIN2, RIOK2, RIT1, RLIM, RNASE6, RNASEH2A, RNF149, RNF166, RNF167, RNF32, RNF43, ROBO3, RPAP3, RPL12, RPL35A, RPL8, RPLP2, RPP25, RPRD1A, RPS29, RRAGC, RSPH1, RTF1, RYBP, RYR3, S100A1, SACK1F, SAT1, SCARF2, SDC2, SDCBP, SDCBP2, SDR42E1, SEC11A, SEMA3A, SEMA3E, SEMA4C, SEMA4F, SEMA6D, SEPTIN14, SEPTIN4, SEPTIN6, SERPING1, SFI1, SGCG, SGK2, SGSM1, SH2B3, SH2D5, SH3BP4, SH3GL2, SHD, SHISA4, SHISA9, SHOC2, SHROOM4, SHTN1, SIGLEC5, SIL1, SIPA1, SLC10A1, SLC17A7, SLC18B1, SLC1A1, SLC20A2, SLC24A2, SLC24A3, SLC25A18, SLC25A29, SLC27A6, SLC2A1, SLC2A5, SLC35B4, SLC35F2, SLC35G2, SLC37A2, SLC38A1, SLC38A3, SLC38A5, SLC49A4, SLC6A17, SLC7A14, SLC7A8, SLC7A9, SLC9A9, SLC9B2, SLCO2B1, SLITRK3, SLU7, SMAD3, SMG7, SMURF1, SNAP91, SNRPC, SNRPN, SNX16, SNX17, SNX7, SOAT1, SOCS4, SOWAHA, SOX17, SOX2, SOX5, SP110, SP8, SPACA9, SPAG16, SPAG6, SPATA22, SPATA33, SPECC1, SPHKAP, SPOCD1, SPOCK2, SPOPL, SPRY1, SPTLC1, SQOR, SRD5A1, SRGN, SRSF6, SRSF9, SSR1, SSTR1, SSX2IP, ST14, ST18, ST6GALNAC5, ST6GALNAC6, ST8SIA1, STAB2, STAG3, STARD13, STARD8, STC1, STK17A, STPG2, STPG4, STUM, SULF1, SUPT16H, SV2A, SV2C, SYBU, SYCE1, SYNGR4, SYT1, SYT14, SYT4, SYTL3, SYTL5, TAB3, TAF7L, TAFA1, TAGLN3, TAP1, TATDN1, TBC1D30, TBC1D8B, TBR1, TCAF1, TCF15, TCF7L2, TDRD12, TDRD15, TEC, TENM4, TENT4A, TESC, TEX9, TFB2M, TGFB1, TGM3, THEM4, THEMIS, TIGD4, TIMM29, TIMP4, TINAGL1, TIPE2, TLCD1, TLE1, TLE4, TLL2, TLR2, TLR8, TMEM125, TMEM144, TMEM171, TMEM178A, TMEM203, TMEM26, TMSB15B, TMT1B, TMUB1, TNFAIP6, TNFSF10, TNNT2, TNS3, TOX, TP63, TPD52, TPMT, TPPP3, TRABD2A, TRDMT1, TRIM22, TRIM26, TRIM37, TRIM44, TRIM5, TRIM71, TRIP13, TRO, TRPC4AP, TRUB2, TSC22D2, TSPAN15, TUSC2, TXN, TXNDC16, UBE2Q2, UBQLN1, UBQLN2, UBTD1, UFD1, UGP2, UGT8, UHMK1, UNC13B, UNC5C, UNC93B1, UPRT, UQCR11, USF2, USP11, USP20, UST, VARS2, VAV1, VCPIP1, VOPP1, VPS13A, VPS33A, VPS36, VSTM2A, VWA2, VWF, WASL, WDR31, WDR82, WFDC1, WFIKKN1, WIPI1, WNT10B, WRAP53, WSCD1, WWC1, WWOX, WWP1, XPA, YKT6, YWHAG, ZBTB7C, ZCCHC2, ZDHHC2, ZDHHC21, ZEB2, ZMAT2, ZNF181, ZNF229, ZNF33B, ZNF34, ZNF346, ZNF382, ZNF408, ZNF416, ZNF442, ZNF451, ZNF483, ZNF501, ZNF534, ZNF546, ZNF562, ZNF576, ZNF611, ZNF626, ZNF664, ZNF667, ZNF688, ZNF771, ZNF793, ZNF823

Column: 41398_2023_2392_MOESM4_ESM.xlsx-HAL_lo_DGE_Macaque-Unnamed_2
Caption: significant enrichment of terms related to immunological processes, metabolism, and synaptic transmission (Supplementary Fig. **S3**)  Supplementary Table S3
Genes (1070): A2M, A2ML1, ABI3, ACAP2, ACE, ACER2, ACSBG1, ACTA2, ACTN2, ACVRL1, ADAM12, ADAM19, ADAM28, ADAMTS16, ADAMTS6, ADARB2, ADD1, ADGRA3, ADGRF5, ADGRG2, ADH5, ADORA1, ADORA2B, ADRA1D, ADRA2C, ADSS2, AFF3, AFG2B, AFMID, AGBL3, AGL, AHNAK2, AIG1, AJAP1, AKAP19, ALDH1A1, ALOX12, AMOTL2, ANKRD29, ANKRD34C, ANKRD42, ANKRD55, ANKRD9, ANO2, ANO7, APH1A, API5, APOC1, APOE, APOL2, ARHGAP10, ARHGAP24, ARHGDIB, ARL10, ARMC1, ARPC5, ARPIN, ARSJ, ASAP2, ASIC4, ASPN, ATG7, ATP10B, ATP2A3, ATP2B4, ATP5F1D, ATP6V1B2, AUNIP, AXL, B2M, B3GALT2, B3GAT2, B3GNT4, B4GALT1, B4GALT2, B4GALT6, B4GAT1, BAG4, BAIAP3, BBLN, BCAP29, BDKRB1, BDKRB2, BEGAIN, BHLHE22, BHLHE40, BICDL2, BLOC1S3, BLTP1, BMERB1, BNIP2, BNIP3L, BORCS5, BTBD8, BTF3L4, BTK, C17orf58, C1QL2, C1orf198, C22orf23, C3orf62, C5AR1, CACNA2D2, CACNG4, CADM1, CADM4, CADPS, CADPS2, CALB1, CALB2, CAMK2G, CAMSAP2, CAMTA1, CARMIL1, CARTPT, CASP6, CAVIN3, CCDC15, CCDC154, CCDC170, CCNA2, CCNB1, CCNE2, CCNI, CCNYL1, CCR1, CD101, CD22, CD244, CD72, CDC25B, CDC37, CDC42EP2, CDC50A, CDC73, CDH22, CDH3, CDH6, CDK18, CDK2AP1, CDK4, CDKN1B, CDKN3, CDR2L, CENPE, CENPL, CENPN, CENPU, CEP19, CEP43, CERT1, CFAP126, CFAP68, CFAP91, CHDH, CHIC1, CHKA, CHMP6, CHRNA6, CHRNB2, CHST11, CHST7, CHST9, CHSY1, CLCA2, CLCN6, CLDND1, CLEC18C, CLEC4A, CLN5, CLSTN2, CLTC, CNOT6L, CNTN5, COA4, COL11A1, COL23A1, COL4A1, COL9A2, COP1, COPS2, COPS6, COPS8, COPS9, COQ9, CPB2, CPSF3, CRCP, CRH, CRISPLD1, CSNK2A2, CSRNP3, CST3, CTH, CTNNA3, CTU1, CX3CR1, CXCL14, CXCL16, CXCR6, CXXC4, CYB5R2, CYBB, CYP1B1, CYTH4, DCBLD2, DCLK3, DCTN4, DDN, DDX21, DENND2C, DGKB, DHDH, DHRS7, DHX33, DIMT1, DIRAS2, DIXDC1, DKK1, DLD, DLGAP3, DLK2, DLX1, DMKN, DNAH3, DNAJC6, DOC2B, DOCK1, DOCK8, DPP6, DPYSL2, DRD1, DRD2, DRD5, DSC2, DSE, DTYMK, DYDC2, DYNLT2, E2F7, ECI2, EDNRA, EIF3F, EIF5A2, ELFN1, ELK4, ELN, ELOVL5, ELOVL6, EMB, EMX2, ENDOG, ENDOV, ENO2, ENPP4, EPHA3, EPHB6, EPS8, EPSTI1, ERAP2, ERGIC1, ERLEC1, ERLIN2, ERMN, ERMP1, ERO1A, ESD, ETNK2, EVA1A, EXOG, EXOSC5, EXPH5, EXT1, EZH1, EZR, FAABTP, FADS2, FAM107B, FAM131B, FAM133A, FAM13C, FAM161A, FAM167A, FAM174B, FAM217A, FAM241B, FAM3B, FAN1, FAT4, FAXDC2, FBN2, FBXL17, FCER1G, FEM1A, FERMT3, FEZ2, FEZF2, FGD5, FGR, FILIP1L, FKBP10, FKBP7, FMN1, FMN2, FMNL3, FNBP4, FOSB, FOXC1, FPR1, FRA10AC1, FREM3, FRK, FRMD4A, FSCN2, FSD1L, FTH1, FUT1, FUT4, FUT9, FXN, G3BP2, GAB3, GABRA1, GABRG2, GALNT13, GARIN5A, GBP1, GDA, GDF1, GDPD5, GFER, GFRA1, GFRA2, GGN, GIMAP4, GIMAP5, GIMAP6, GIMAP8, GIPC2, GJA1, GJB6, GLP2R, GLRA3, GLUL, GMEB1, GNAI1, GNAS, GNMT, GOLPH3, GOSR2, GOT2, GPC5, GPHRA, GPI, GPR137B, GPR155, GPR158, GPR37, GPR88, GPRASP2, GPRASP3, GPRIN3, GPSM3, GRAP, GRIK3, GSTM3, GTF3C4, GUK1, GYG1, GYG2, H1-1, HACD2, HACD4, HAPLN1, HBD, HDAC2, HDHD2, HEATR3, HECA, HELLS, HHIP, HIF1AN, HIVEP1, HK2, HLA-DMB, HLF, HMGB2, HNRNPAB, HOMER1, HP, HPCAL1, HPGDS, HPN, HS3ST2, HSPA12B, HTR1F, HTR2C, HTRA1, HYAL2, IDH2, IGFBP3, IGIP, IGSF11, IGSF6, IKZF1, IL13RA1, IL18, IL27RA, IL6R, ILDR2, INPP5D, INPP5F, INSIG2, INSM2, IP6K2, IQCE, IQGAP2, IREB2, IRF1, IRS4, ITGA2, ITGA6, ITGAL, ITGB2, ITGB7, ITPKA, ITPRIP, JAKMIP1, KANK4, KBTBD12, KBTBD3, KCNA1, KCNA6, KCNC2, KCNC4, KCNE2, KCNG1, KCNJ12, KCNK1, KCNK10, KCNK13, KCNK6, KCNN2, KCTD11, KCTD14, KCTD6, KIAA0825, KIAA1328, KIAA2012, KIDINS220, KIF27, KIF6, KIF9, KIFC2, KIT, KLF2, KLHL11, KMT2A, KRT17, KYAT1, L3MBTL2, LACTB2, LAIR1, LAMA1, LANCL1, LAPTM5, LARP4, LCP1, LCP2, LDLR, LDLRAD4, LEF1, LEPROTL1, LHX2, LILRA2, LIMD1, LIN28B, LINGO3, LMO1, LNPEP, LNPK, LNX2, LOXL1, LPAR1, LRP12, LRRC3B, LRRC43, LRRC55, LRRCC1, LRRIQ1, LRRTM1, LRRTM2, LSM10, LSR, LTBR, LTC4S, LTV1, LYPLA1, MAG, MAN1A1, MAN1A2, MAN1C1, MAP1B, MAP2K1, MAP3K8, MAP9, MAPK4, MAPKAP1, MARCHF5, MARCHF6, MARCHF9, MARF1, MAT1A, MBTPS1, MCHR2, MCM2, MCM4, MCM9, MDC1, MEA1, MED17, MFN2, MFSD6, MGAT4B, MGST2, MICU1, MICU2, MIER3, MIMS2, MINDY2, MISP, MME, MMGT1, MMP15, MMP16, MND1, MNDA, MOBP, MOSMO, MPEG1, MPP1, MPP4, MPZL1, MRPS18A, MRPS30, MSANTD1, MSR1, MSRA, MSTO1, MT3, MTHFD1, MTMR1, MUSK, MYCT1, MYH9, MYO3A, MYRF, MZT2A, N4BP1, NAB1, NAB2, NAP1L1, NAP1L3, NAPA, NCF2, NCKAP1L, NCS1, NDRG2, NDUFA1, NDUFB3, NECAB2, NECAP1, NECTIN2, NEIL2, NEK10, NFASC, NFATC1, NHERF1, NHLRC1, NIPA1, NKPD1, NKRF, NME4, NOG, NOL4, NOVA1, NPTX1, NPTXR, NQO1, NQO2, NR1I3, NR4A2, NRDE2, NRG1, NRG2, NRIP3, NSF, NSMF, NTN1, NUCKS1, NUDT1, NUFIP1, NUSAP1, NVL, NWD2, NXPH2, NXPH3, NXPH4, OAS2, OGFRL1, OLFML2B, OLIG1, OPALIN, OPRK1, OPRM1, OPTN, OR2H2, OR6M1, OR6X1, OXR1, P2RY12, P2RY14, P3H4, P4HA3, PAAF1, PACSIN2, PAFAH2, PALD1, PALS1, PAN3, PAPOLG, PAPSS1, PARD3, PARP14, PARP15, PCDH8, PCGF5, PCNP, PCSK5, PDE4A, PDE4DIP, PDIK1L, PEG3, PELI3, PENK, PEX11A, PEX2, PFN2, PGCKA1, PHACTR3, PHF19, PHKA1, PI4K2B, PID1, PIERCE2, PIGH, PIK3C2B, PIK3CB, PIK3R5, PIP4K2A, PITPNM1, PKD1L1, PKD2, PLB1, PLBD2, PLCXD3, PLEKHA5, PLEKHG4, PLEKHM3, PLEKHO1, PLP1, PLPP4, PNISR, PNLDC1, PNLIPRP3, PNMA1, PNMA3, PNP, POLD2, POLD3, POLR1C, POLR3A, POLR3G, POMC, POMT2, POPDC3, PPIP5K1, PPM1A, PPM1G, PPM1K, PPM1L, PPP1R14C, PPP1R3G, PPP1R9B, PPP2R1B, PPP3CB, PPP4R4, PRADC1, PRCP, PRDM8, PRELP, PREPL, PRICKLE1, PRKCE, PRKG2, PRKX, PRMT2, PRMT3, PROM1, PRPF19, PRR5, PRR5L, PRRT2, PRSS12, PRTFDC1, PSAP, PSD, PSMA1, PSMB8, PSMB9, PSMC5, PSMD12, PSME2, PSPC1, PTAFR, PTCD3, PTDSS2, PTGES2, PTGES3, PTPN3, PTPN6, PTPRC, PTPRF, PURA, PUS7L, PWWP3A, PWWP3B, PXDNL, PYGB, QRFPR, RAB11FIP1, RAB3B, RAB40AL, RAD21L1, RAMP2, RANBP3L, RASA1, RASAL1, RASAL3, RASEF, RASGEF1A, RBM12, RBM33, RBM47, RBM5, RBM7, RBMS1, RBPJ, RC3H1, RCAN1, RCAN2, RCC1, RELL1, RHBDF1, RICTOR, RIN2, RIOK2, RIT1, RLIM, RNASE6, RNASEH2A, RNF149, RNF166, RNF167, RNF32, RNF43, ROBO3, RPAP3, RPL12, RPL29, RPL35A, RPL8, RPP25, RPRD1A, RPS29, RRAGC, RSPH1, RTF1, RTTN, RYBP, RYR3, S100A1, SACK1F, SAT1, SCARF2, SDC2, SDCBP, SDCBP2, SDR42E1, SEC11A, SEMA3A, SEMA3E, SEMA4C, SEMA4F, SEMA6D, SEPTIN14, SEPTIN4, SEPTIN6, SERPING1, SFI1, SGCG, SGK2, SGSM1, SH2B3, SH2D5, SH3BP4, SH3GL2, SHD, SHISA4, SHISA9, SHOC2, SHROOM4, SHTN1, SIGLEC5, SIL1, SIPA1, SLC10A1, SLC17A7, SLC18B1, SLC1A1, SLC20A2, SLC24A2, SLC24A3, SLC25A18, SLC25A29, SLC27A6, SLC2A1, SLC2A5, SLC35B4, SLC35F2, SLC35G2, SLC37A2, SLC38A1, SLC38A5, SLC49A4, SLC6A17, SLC7A14, SLC7A8, SLC7A9, SLC9A9, SLC9B2, SLCO2B1, SLITRK3, SLU7, SMAD3, SMDT1, SMG7, SMURF1, SNAP91, SNRPC, SNRPD2, SNRPN, SNX16, SNX17, SNX7, SOAT1, SOCS4, SOWAHA, SOX17, SOX2, SOX5, SP110, SP8, SPACA9, SPAG16, SPAG6, SPATA22, SPATA25, SPATA33, SPATC1L, SPECC1, SPHKAP, SPOCD1, SPOCK2, SPOPL, SPRY1, SPTLC1, SQOR, SRD5A1, SRGN, SRSF6, SRSF9, SSR1, SSTR1, SSX2IP, ST14, ST18, ST6GALNAC5, ST6GALNAC6, ST8SIA1, STAB2, STAG3, STARD13, STARD8, STC1, STK17A, STPG2, STPG4, STUM, SULF1, SUPT16H, SV2A, SV2C, SWI5, SYBU, SYCE1, SYNGR4, SYT1, SYT14, SYT4, SYTL3, SYTL5, TAB3, TAF7L, TAFA1, TAGLN3, TAP1, TATDN1, TBC1D30, TBC1D8B, TBR1, TCAF1, TCF15, TCF7L2, TDRD12, TDRD15, TEC, TENM4, TENT4A, TESC, TEX9, TFB2M, TGFB1, TGM3, THEM4, THEMIS, TIGD4, TIMM29, TIMP4, TINAGL1, TIPE2, TLCD1, TLE1, TLE4, TLL2, TLR2, TLR8, TMA16, TMEM125, TMEM144, TMEM171, TMEM178A, TMEM203, TMEM214, TMEM243, TMEM254, TMEM26, TMSB15B, TMT1B, TMUB1, TNFAIP6, TNFSF10, TNNT2, TNS3, TOX, TP63, TPD52, TPMT, TPPP3, TRABD2A, TRAK1, TRDMT1, TRIM22, TRIM26, TRIM37, TRIM44, TRIM5, TRIM71, TRIP13, TRO, TRPC4AP, TRUB2, TSC22D2, TSPAN15, TUSC2, TXN, TXNDC16, UBE2Q2, UBE2QL1, UBQLN1, UBQLN2, UBTD1, UFD1, UGP2, UGT8, UHMK1, UNC13B, UNC5C, UPRT, UQCR11, UQCRH, USF2, USP11, USP20, UST, VARS2, VAV1, VCPIP1, VOPP1, VPS13A, VPS36, VSTM2A, VWA2, VWF, WASL, WDR31, WDR82, WFDC1, WFIKKN1, WIPI1, WNT10B, WRAP53, WSCD1, WWC1, WWOX, WWP1, XNDC1N, XPA, XRCC5, YKT6, YWHAG, ZBTB7C, ZCCHC2, ZDHHC2, ZDHHC21, ZEB2, ZMAT2, ZNF181, ZNF33B, ZNF34, ZNF346, ZNF382, ZNF408, ZNF416, ZNF442, ZNF451, ZNF483, ZNF501, ZNF534, ZNF546, ZNF562, ZNF576, ZNF626, ZNF664, ZNF667, ZNF688, ZNF696, ZNF771, ZNF793, ZNF823

Column: 41398_2023_2392_MOESM4_ESM.xlsx-HAL_hi_DGE_Macaque-Unnamed_1
Caption: significant enrichment of terms related to immunological processes, metabolism, and synaptic transmission (Supplementary Fig. **S3**)  Supplementary Table S3
Genes (1711): A2ML1, ABCC9, ABCD1, ABHD15, ABHD5, ABHD8, ABI2, ABI3, ACAD9, ACAP3, ACSL3, ACSL4, ACSL6, ACTR2, ACTR3, ACVR2A, ADAM12, ADAMTS10, ADAMTS2, ADARB2, ADAT3, ADCY5, ADGRG2, ADGRL3, AFAP1, AFF3, AFTPH, AGBL4, AGK, AGL, AGR3, AHR, AIFM3, AIG1, AKAP11, AKAP6, AKTIP, ALDH1L2, ALDOC, ALG10B, ALG13, AMD1, AMIGO1, AMIGO2, AMN1, AMZ1, ANAPC10, ANAPC4, ANGPT2, ANGPTL1, ANGPTL2, ANKDD1B, ANKRD11, ANKRD12, ANKRD13A, ANKRD13B, ANKRD34C, ANKRD50, ANKRD62, ANO2, ANO8, ANTXR1, AOAH, AP2B1, AP3M2, APBA1, APC2, API5, APLN, APLP2, APP, APTX, AQP6, ARAP2, AREL1, ARFGAP3, ARG2, ARHGAP23, ARHGAP25, ARHGAP28, ARHGAP39, ARHGEF10L, ARHGEF3, ARID3A, ARL1, ARL10, ARL15, ARL5A, ARMC1, ARMC5, ARMCX3, ARPC1B, ARPP21, ARX, ASAP2, ASCC3, ASPNAT, ASXL2, ATAD2, ATF2, ATG16L1, ATG16L2, ATG2B, ATG9B, ATMIN, ATN1, ATP2A3, ATP2B1, ATP2C1, ATP6AP2, ATP6V1A, ATP8B1, ATP8B4, ATRN, AUNIP, AUTS2, AXL, B2M, B3GALNT1, B3GALT1, B3GALT2, B3GAT1, B3GNT2, B3GNT5, B4GALNT4, B4GALT1, B4GALT6, BAG4, BCCIP, BCKDHB, BCL11B, BCL7B, BCL9L, BDNF, BEGAIN, BHLHE40, BICDL2, BICRA, BIRC6, BLOC1S3, BLTP2, BLTP3B, BNIP3L, BOC, BORCS8, BRCC3, BRD1, BTBD10, BTBD8, BZW1, C10orf88, C12orf71, C16orf89, C1QC, C1QL1, C1QL2, C1orf56, CAB39, CABP1, CABP4, CACNA1B, CACNA1H, CACNA2D1, CACNB4, CACNG3, CADPS2, CALB2, CALHM3, CALN1, CAMSAP2, CAMSAP3, CAND1, CAP2, CAPG, CAPN15, CAPRIN1, CAPRIN2, CAPS, CARD14, CASD1, CASKIN1, CASKIN2, CAVIN3, CBFA2T3, CBFB, CBX4, CC2D1A, CCDC102A, CCDC107, CCDC137, CCDC154, CCDC157, CCDC81, CCDC83, CCDC90B, CCDC97, CCK, CCKBR, CCNA2, CCNB1, CCNE2, CCNT1, CCSAP, CD101, CD200, CD47, CD48, CD68, CD72, CD74, CD81, CD82, CD83, CD93, CD99, CDC34, CDC50A, CDC73, CDH10, CDH2, CDH3, CDH5, CDH8, CDHR1, CDK14, CDK5R2, CDK7, CDKL5, CDKN1A, CDKN3, CDV3, CELF2, CEMIP2, CEP170, CEP170B, CEP19, CEP43, CERS6, CERT1, CFAP54, CFD, CGN, CHCHD3, CHIC1, CHMP2B, CHMP6, CHN1, CHODL, CHRNA1, CHST1, CHST11, CHST3, CHST7, CHSY1, CHSY3, CHTF18, CIAO1, CIITA, CIMIP6, CISD1, CKAP2L, CKLF, CLASP2, CLCN3, CLCN4, CLDN23, CLEC3A, CLEC4A, CLEC7A, CLIC5, CLN5, CLTA, CLTC, CMTM4, CNKSR2, CNMD, CNNM3, CNTFR, CNTNAP5, CNTROB, COBL, COG2, COL19A1, COL1A1, COL25A1, COL2A1, COL4A1, COL4A2, COL4A6, COPB2, COPG1, COPS8, COQ2, COTL1, CPEB4, CPQ, CPSF3, CRACD, CRAMP1, CRB3, CREBZF, CRHR2, CRIP3, CRTC1, CSAD, CSDC2, CSF1, CSF1R, CSNK1G2, CSNK2A1, CSPG5, CSRNP1, CSRNP3, CSRP2, CSTF3, CTBP2, CTDP1, CTRL, CTTNBP2NL, CTU1, CTXN3, CUEDC1, CUL1, CUL3, CUL5, CWC22, CXADR, CXCL10, CXCL16, CYB5B, CYB5R2, CYB5R4, CYBA, CYCS, CYLD, CYP19A1, CYP27A1, CYP2F1, CYP2R1, CYP4X1, CYRIA, CYRIB, CYS1, CYTH1, CYTH3, D2HGDH, DAB2IP, DACH1, DBP, DBT, DCAF17, DCBLD2, DCHS1, DCLK1, DCLRE1C, DCTN4, DCUN1D1, DCUN1D4, DDHD2, DDO, DDX3X, DDX41, DDX42, DDX5, DDX50, DECR2, DENND3, DEUP1, DGKB, DGKI, DHCR24, DHDH, DICER1, DIO3, DIRAS2, DKK1, DLAT, DLD, DLG1, DLGAP3, DLL4, DLX1, DLX2, DMD, DMKN, DMTN, DMWD, DMXL1, DNAAF11, DNAH3, DNAI1, DNAJA1, DNAJB14, DNAJB5, DNAJC11, DNAJC2, DNAJC6, DNAL4, DNTTIP2, DOC2B, DOCK4, DOCK8, DOHH, DOP1A, DPH5, DPP10, DPP7, DPP8, DR1, DRD1, DRD5, DRP2, DSC1, DSC2, DSEL, DTNBP1, DUSP11, DUSP14, DUSP22, DUSP4, DUSP5, DUSP6, DYDC2, DYNC1LI1, DYNC2H1, DYNLT1, DYNLT5, DYRK1A, EBAG9, EBP, ECD, ECHDC3, ECPAS, EDARADD, EDEM3, EDN3, EEIG2, EFCAB7, EFR3A, EGFR, EGR1, EGR2, EHBP1L1, EHMT1, EIF1AY, EIF2S1, EIF3F, EIF4A1, EIF4E, EIF4EBP3, EIF4G2, ELFN1, ELFN2, ELP1, ELP4, EMID1, EML2, EMSY, ENDOG, EPHA3, EPHA5, EPHX4, EPN1, EPOR, ERAP1, ERAP2, ERCC4, ERCC6L, ERGIC2, ERP44, ERRFI1, ESD, ESR2, ESYT2, ETF1, ETNPPL, ETS2, ETV3, EVI5L, EXOC5, EXOG, EXOSC5, EXOSC9, FAM111A, FAM117B, FAM13C, FAM163B, FAM199X, FAM20A, FAM3C, FAP, FAR1, FAT4, FAXC, FBF1, FBLN1, FBRSL1, FBXL18, FBXO11, FBXO17, FBXO32, FBXO33, FBXO9, FBXW4, FBXW7, FBXW8, FCER1G, FDFT1, FDPS, FERMT3, FGD5, FGF12, FGFBP3, FGFR1, FGFR3, FGFRL1, FIG4, FIZ1, FKBP10, FKBP8, FKTN, FLI1, FLRT2, FN3KRP, FOXC1, FOXP4, FRAT2, FRMPD2, FUT8, FUT9, FZD3, G3BP2, GABRA1, GABRA4, GABRB2, GABRE, GADD45A, GADD45B, GALC, GALNT11, GAMT, GARNL3, GAS6, GASK1B, GATD3, GBP1, GBP3, GCC1, GCC2, GDE1, GDF1, GDF10, GDPD2, GDPGP1, GEMIN8, GET4, GFPT1, GGA1, GGACT, GGN, GGPS1, GIGYF1, GIMAP4, GIMAP6, GIMAP8, GINS1, GJA5, GK, GLB1, GLCE, GLMN, GLMP, GLRA3, GLS, GMEB1, GMEB2, GMPPA, GNA11, GNAI1, GNAQ, GNPDA2, GNPNAT1, GOLGA7, GOLGB1, GOLT1B, GPATCH2L, GPI, GPM6B, GPR143, GPR146, GPR150, GPR158, GPR180, GPR3, GPR88, GPRC5B, GPRIN1, GPSM1, GPT, GPX4, GRAP, GRIA2, GRIA3, GRIP2, GRK4, GRM5, GRM8, GRPEL1, GRTP1, GSK3B, GSN, GTPBP4, GTPBP8, GUCY2C, GYG2, GYS1, H1-1, H1-10, H6PD, HAMP, HAPLN4, HBS1L, HCCS, HCN1, HCN2, HDAC2, HDAC4, HDAC9, HEATR3, HECA, HECTD1, HECTD2, HELLS, HELZ2, HERC1, HES5, HGS, HHATL, HIBADH, HIF3A, HINT3, HIVEP1, HIVEP2, HK2, HLA-DMA, HLA-DMB, HLX, HMGB1, HMGCR, HMGCS1, HNRNPA1, HRH3, HS1BP3, HS2ST1, HSD17B12, HSD17B6, HSD17B7, HSD3B7, HSF2, HSP90AB1, HSPA12B, HSPA13, HSPA4, HSPA8, HSPG2, HSPH1, HTR1F, HTR2A, HTR2C, HYCC2, IARS1, ID2, ID4, IDH1, IDI1, IFI16, IFI44, IFT22, IFT80, IGDCC3, IGDCC4, IGFBP3, IGFLR1, IGIP, IGSF6, IKZF1, IKZF4, IL18, IL1RAP, IL6R, IL7R, ILF2, IMP4, ING2, INKA1, INO80B, INPP5B, INPP5E, INPP5F, INSYN2A, INTS8, IPO11, IPO5, IPO7, IQGAP2, IQSEC3, IRAG1, IREB2, IRF2BP1, IRF7, IRS2, ISYNA1, ITFG1, ITGAL, ITGB2, ITGB5, ITGB7, ITIH4, ITM2A, ITPR1, ITSN2, JAKMIP1, JAZF1, JDP2, JHY, JKAMP, JPH3, JPH4, JUN, KANK2, KANK3, KBTBD2, KBTBD3, KCNC1, KCNC2, KCNC4, KCNH5, KCNIP2, KCNJ12, KCNJ3, KCNJ9, KCNK1, KCNK6, KCNMA1, KCNN1, KCNQ2, KCNV1, KCTD12, KCTD16, KDM2B, KDM4B, KHDC4, KIAA0753, KIAA1328, KIAA1614, KIAA1755, KIDINS220, KIF18A, KIF1B, KIF2A, KIF3A, KIFC2, KLF10, KLF2, KLF6, KLHDC10, KLHDC9, KLHL1, KLHL18, KLHL2, KLHL21, KLHL26, KLHL29, KLHL32, KLHL42, KMT5B, KNDC1, KPNA2, KPNA6, KRAS, KSR2, LACTB2, LARP4, LCP1, LDLR, LDLRAD3, LDLRAP1, LHX2, LIG4, LIMD2, LIN7A, LIN7C, LINGO3, LIPE, LMAN2, LMBR1, LMBRD1, LMBRD2, LMO3, LMO7, LMTK1, LMTK3, LNX2, LONRF3, LOXL1, LPAR5, LRFN1, LRP10, LRP12, LRRC45, LRRC4B, LRRC7, LRRC8C, LRRCC1, LRRK1, LRRTM2, LRRTM3, LSR, LSS, LTAP1, LTBP3, LTBP4, LTBR, LVRN, LYSMD2, LYSMD4, LZTR1, LZTS2, LZTS3, MAGEE2, MAN1C1, MAN2C1, MANEA, MAP1S, MAP2K4, MAP3K8, MAP6D1, MAP9, MAPK1, MAPK10, MAPK4, MAPK6, MAPK8, MAPK8IP2, MAPK9, MAPKAPK2, MARCHF7, MARK1, MARK4, MARS2, MAS1, MAST1, MAT1A, MATN2, MAX, MAZ, MBD3, MBD5, MBD6, MBNL1, MCF2L, MCOLN3, MED1, MED13, MED14, MED17, MED23, MED25, MED4, MEF2A, MEF2C, MEGF6, MEGF9, MEOX1, METTL13, METTL21A, MFHAS1, MFRP, MGAT3, MGAT4B, MGAT5B, MGMT, MGST3, MIB2, MIER3, MIGA1, MIMS2, MLLT11, MLLT6, MLXIP, MMP15, MMP16, MMP3, MND1, MNDA, MOB4, MORF4L2, MOSMO, MPDZ, MPEG1, MPP7, MRC2, MRM1, MRPL15, MRPL18, MRPL19, MRPL20, MRPL28, MRPL4, MRPS2, MRPS30, MRTFB, MSL2, MSRB1, MSS51, MSTO1, MT3, MTA1, MTF2, MTFR1L, MTHFD1L, MTMR6, MTMR7, MTPN, MTSS1, MTTP, MUC15, MX1, MXD1, MXRA8, MYCBP2, MYCN, MYCT1, MYDGF, MYH11, MYH9, MYO3A, MYPOP, MYSM1, MYT1, MZF1, N4BP1, N4BP2L1, NAA15, NAA30, NAA38, NAB2, NACC2, NAIP, NAP1L3, NAXD, NBEA, NCALD, NCAM2, NCAPD3, NCAPH, NCEH1, NCF2, NCKAP1, NCKAP1L, NCOR1, NDFIP2, NDRG3, NDUFAF4, NDUFV2, NECTIN2, NEGR1, NELFA, NEURL1, NEUROD2, NF1, NFIC, NFKBIZ, NHERF2, NHLRC1, NHSL2, NIM1K, NIPSNAP3B, NKPD1, NKRF, NLK, NLRC5, NLRX1, NMD3, NOL11, NOL3, NOS1AP, NOTCH1, NPEPPS, NPTN, NPY2R, NQO2, NR3C1, NRCAM, NRDC, NRIP1, NRN1, NRSN1, NRXN3, NT5C, NT5DC3, NT5M, NTHL1, NTN1, NUAK1, NUCKS1, NUDT9, NUMB, NUP155, NUP85, NUS1, NWD2, OARD1, OAS2, OAT, OBI1, OBSCN, OBSL1, OFD1, OLFM3, OLFML2A, OLIG1, OPN3, OPRD1, OPRM1, OR8D4, ORAI1, ORC2, OSBP, OSBPL1A, OSBPL8, OSMR, OXGR1, P4HA3, PABPC1L, PACRG, PAFAH1B1, PAFAH2, PAK1, PAK5, PALD1, PALM, PALS1, PANK3, PANX2, PAPOLG, PAPSS1, PARD3, PARP1, PARP14, PBX1, PCDH8, PCDH9, PCDHA9, PCGF5, PCLO, PCNP, PCSK1N, PCYOX1, PCYOX1L, PDCD6IP, PDE1A, PDE1C, PDHX, PDIK1L, PDK3, PDK4, PDZD2, PEAR1, PEX26, PEX5L, PGAP1, PGAP2, PGAP6, PGRMC2, PHF14, PHF2, PHF20L1, PHF6, PHF7, PHKG1, PHYHIPL, PI4K2B, PIGK, PIK3C2G, PIK3R2, PIK3R4, PIK3R5, PIM1, PINK1, PITPNC1, PIWIL2, PJA1, PKHD1, PKN1, PLAA, PLAT, PLCB1, PLCD3, PLCL1, PLCL2, PLD4, PLEC, PLEKHA7, PLEKHO1, PLGRKT, PLIN3, PLK2, PLRG1, PLXDC1, PLXNB2, PM20D1, PM20D2, PMS1, PMS2, PNLIPRP3, PODN, POFUT1, POFUT4, POLG, POLR1C, POLR1G, POLR2C, POLR3C, POMK, POMT2, PON2, POU6F2, PPARG, PPID, PPIF, PPIP5K2, PPM1A, PPP1R12A, PPP1R12C, PPP1R1B, PPP1R21, PPP1R3G, PPP1R7, PPP2R1B, PPP2R5E, PPP6C, PPT2, PRAF2, PRDM10, PRDM6, PRDM8, PRICKLE1, PRKAB2, PRKACB, PRKAR1A, PRKCE, PRKG1, PRKRA, PRKX, PRLHR, PRLR, PRMT7, PRMT9, PROM1, PROX1, PRPF3, PRR12, PRR5, PRRG1, PSD, PSD4, PSMB10, PSMB8, PSMB9, PSMD1, PSMD11, PSMD12, PSME1, PSME4, PSMG3, PSTPIP1, PTCH1, PTGES2, PTP4A3, PTPN11, PTPN21, PTPRD, PTPRG, PTPRN2, PTRH2, PUS7L, PWWP2B, PWWP3B, QPCTL, RAB11FIP1, RAB11FIP2, RAB11FIP3, RAB11FIP5, RAB3C, RAB5A, RABL6, RALGAPA1, RALGAPB, RAMP2, RAMP3, RANBP6, RAP1GDS1, RAP2B, RAPGEF2, RAPGEF5, RARB, RARRES1, RASA1, RASA2, RASAL2, RASD1, RASGRF1, RB1CC1, RBBP6, RBBP8, RBM11, RBM12, RBM15B, RBM19, RBM26, RBM45, RCC1L, REEP4, REL, RELCH, RELL1, REPIN1, RETREG2, RFLNA, RFX1, RGS1, RGS19, RGS3, RGS4, RGS7BP, RHBDL1, RHEBL1, RILPL2, RIMS2, RIN1, RITA1, RLF, RMDN1, RMP64, RNASE1, RNASE6, RNASEL, RNF11, RNF128, RNF130, RNF14, RNF166, RNF167, RNF213, RNF32, RNF4, RNPEP, ROCK2, RPF1, RPGRIP1L, RPIA, RPL36, RPLP1, RPP40, RPRD1A, RPS17, RPS26, RPS6KA2, RPS6KA3, RPS6KA6, RPS6KB2, RRAGD, RREB1, RRM2B, RSPH1, RTF1, RTL8B, RTN3, RTN4, RTN4RL2, RUFY3, RUNX2, RUVBL2, RXFP1, RYBP, SACS, SAMD10, SAMD5, SAP18, SAP30, SAR1B, SARAF, SART1, SASH3, SASS6, SAT1, SATB1, SAXO2, SBNO1, SBNO2, SC5D, SCAF1, SCAI, SCAMP1, SCAMP5, SCARF2, SCG3, SCGB3A1, SCLY, SCN2A, SCN8A, SCRIB, SCRT1, SCYL2, SDHAF1, SEC23A, SEC24B, SEC24D, SEC61A2, SEL1L, SELENOI, SEMA3A, SEMA3C, SEMA3E, SEMA6C, SEPTIN14, SEPTIN7, SERBP1, SERINC3, SERINC5, SERPINB13, SERPING1, SERTAD1, SERTAD2, SETX, SFRP5, SGIP1, SGSM2, SH2B3, SH3BP4, SHANK3, SHARPIN, SHC4, SHF, SHH, SHOC2, SIAE, SIL1, SIPA1, SIPA1L3, SIX4, SKAP2, SLC10A1, SLC10A7, SLC12A3, SLC12A7, SLC15A3, SLC16A7, SLC20A1, SLC22A14, SLC22A8, SLC24A2, SLC24A3, SLC24A4, SLC24A5, SLC25A15, SLC25A17, SLC25A20, SLC25A37, SLC25A46, SLC2A1, SLC2A13, SLC30A9, SLC35B1, SLC35B3, SLC35D1, SLC35E2B, SLC35G2, SLC38A1, SLC38A3, SLC38A5, SLC38A6, SLC39A10, SLC39A14, SLC44A3, SLC4A10, SLC4A8, SLC4A9, SLC60A1, SLC66A1, SLC71A1, SLC7A1, SLCO2B1, SLCO5A1, SLIT2, SLITRK1, SLITRK4, SLK, SMAD6, SMAD7, SMAD9, SMIM14, SMIM43, SMYD5, SNAP91, SNAPC2, SNPH, SNRPB2, SNX10, SNX13, SNX21, SOX13, SOX17, SOX2, SP110, SP8, SP9, SPACA9, SPARC, SPATA31H1, SPATA33, SPCS3, SPEG, SPNS2, SPOCD1, SPOCK1, SPON1, SPRED2, SPRED3, SPRY4, SPTB, SPTBN4, SPTY2D1, SQLE, SRC, SRCIN1, SRPK2, SSC4D, SSX2IP, ST6GALNAC6, ST8SIA1, ST8SIA3, STAMBP, STARD10, STARD3, STARD4, STARD8, STAU2, STK11IP, STK17B, STK32A, STOM, STRBP, STRN, STX12, STXBP5, STXBP5L, SULT4A1, SURF6, SV2A, SYK, SYN1, SYNCRIP, SYNE1, SYNE3, SYNPO, SYT1, SYT11, SYT16, SYT2, SYT4, SYTL2, TAF6L, TAOK1, TAP1, TAPT1, TBC1D2B, TBKBP1, TBL1XR1, TBXAS1, TCAF1, TCEAL4, TCERG1, TCP1, TCP11L2, TDRD7, TDRKH, TEK, TERF2IP, TES, TESC, TEX47, TFB2M, TFG, TGFB1, TGFB2, THAP12, THAP2, THAP3, THEMIS, THOC7, THRB, TIGAR, TIGD5, TIGD6, TIMM17A, TIMM29, TIPE2, TIPRL, TLCD1, TLE1, TLR2, TLR8, TM6SF1, TM9SF3, TMC6, TMCO1, TMEM106A, TMEM121, TMEM129, TMEM132B, TMEM132C, TMEM132E, TMEM150C, TMEM151A, TMEM167B, TMEM175, TMEM201, TMEM220, TMEM225, TMEM26, TMEM33, TMEM65, TMEM98, TMF1, TMT1B, TMUB2, TNFRSF14, TNFRSF25, TNNT2, TNRC18, TOMM70, TOP2B, TOX2, TOX4, TP63, TPH1, TPP2, TRADD, TRAK2, TRAPPC10, TRAPPC13, TREM2, TRIB1, TRIM22, TRIM32, TRIM37, TRIM5, TRIM67, TRIM71, TRIM8, TRIP12, TRMT1, TRUB1, TSEN15, TSLIG3B, TSPAN13, TSTD2, TTBK1, TTC39B, TTC9C, TTLL7, TTPAL, TUT1, TXNL4B, TXNRD2, TYMP, TYSND1, U2SURP, UBE2A, UBE2D3, UBE2G1, UBE2K, UBE2L3, UBE2L6, UBE2W, UBE4A, UBR1, UBR7, UBTD1, UCHL5, UGCG, UGP2, UNC5B, UNC5D, UNC79, UNC93B1, UPF1, UPRT, UROS, USO1, USP12, USP14, USP28, USP33, USP36, USP8, USP9X, UXS1, VASH1, VASN, VAT1L, VCAM1, VCPIP1, VDAC1, VIPAS39, VIT, VKORC1L1, VMA21, VMP1, VNN1, VPS13C, VPS35, VPS41, VTA1, WASF3, WDPCP, WDR26, WDR33, WDR7, WDR82, WFDC1, WFIKKN1, WIPI1, WIZ, WNT5A, WNT9A, WSB2, XCL1, XKR4, XPO1, XPO4, YAF2, YME1L1, YPEL3, YTHDF2, YTHDF3, YWHAB, YWHAZ, ZBED1, ZBTB11, ZBTB21, ZBTB26, ZBTB46, ZBTB47, ZBTB7A, ZC3H4, ZCCHC2, ZCCHC4, ZDHHC17, ZDHHC21, ZDHHC23, ZDHHC5, ZFAND1, ZFAND2B, ZFAND5, ZFP36L2, ZFP41, ZFP91, ZMAT4, ZNF124, ZNF205, ZNF207, ZNF219, ZNF281, ZNF282, ZNF311, ZNF385B, ZNF414, ZNF444, ZNF485, ZNF493, ZNF497, ZNF500, ZNF513, ZNF516, ZNF517, ZNF546, ZNF563, ZNF567, ZNF579, ZNF613, ZNF618, ZNF626, ZNF628, ZNF646, ZNF669, ZNF738, ZNF750, ZNF793, ZNF804B, ZNF865, ZNRF3, ZSCAN12, ZSCAN18, ZSCAN9, ZSWIM5, ZSWIM6, ZSWIM7, ZYG11B
